Gene lists read by software from the paper's tables and supplementary files (Rummagene). Names were converted to human gene symbols, whatever the organism studied; row order is not kept.

Genes (2422): A2M, AAGAB, AASS, ABCC3, ABCG2, ABRACL, ABRAXAS1, ACAA2, ACAT1, ACE, ACER3, ACKR2, ACOT1, ACOT13, ACOT2, ACOT4, ACOT7, ACOT8, ACOT9, ACP2, ACP3, ACSL1, ACSM5, ACSS3, ACTB, ACTG1, ACTG2, ACTN1, ACTR3, ACVR1, ACY3, ACYP2, ADA, ADAM15, ADAM23, ADAMDEC1, ADAMTS17, ADAMTS9, ADAMTSL2, ADCY4, ADGRE1, ADGRE2, ADGRE3, ADGRG1, ADGRG5, ADGRL1, ADM, ADNP, ADORA3, ADRB1, ADRB2, ADTRP, AEBP1, AEBP2, AFDN, AFF1, AFF3, AFMID, AGRN, AGTRAP, AHCY, AHDC1, AHI1, AHR, AIFM2, AIG1, AK4, AK9, AKAP6, AKIP1, AKR1A1, AKR1B1, ALAS1, ALDH1A1, ALDH1A2, ALDH1A3, ALDH2, ALDH3B1, ALDH5A1, ALDOA, ALG12, ALOX5, ALS2CL, AMDHD1, AMIGO2, AMPD3, AMY2B, ANAPC11, ANK1, ANKH, ANKRD22, ANKRD35, ANKRD36, ANKRD36B, ANKRD36C, ANKRD44, ANKRD50, ANOS1, ANP32B, ANTXR2, ANXA1, ANXA2, ANXA3, ANXA5, AP1S1, AP2S1, AP3S1, APC, APIP, APOBEC3B, APOBEC3H, APOC1, APOE, APOL2, APOL3, APOLD1, APOO, APPL2, APRT, AQP9, ARF3, ARF5, ARFGAP3, ARG2, ARGLU1, ARHGAP12, ARHGAP15, ARHGAP32, ARHGDIB, ARHGEF10L, ARHGEF33, ARHGEF37, ARHGEF40, ARID1B, ARID3B, ARID5B, ARL5C, ARLN, ARMC7, ARPC2, ARPC4, ARPC5, ARRDC4, ASAH1, ASB2, ASF1B, ASGR1, ASGR2, ASS1, ASTN2, ATF3, ATF5, ATF7IP, ATG16L1, ATG4C, ATG7, ATIC, ATOX1, ATP1B1, ATP2A3, ATP2B1, ATP2C1, ATP5F1A, ATP5F1B, ATP5F1C, ATP5MC2, ATP5MC3, ATP5MF, ATP5MJ, ATP5MK, ATP5PD, ATP5PF, ATP5PO, ATP6V0D1, ATP6V1B2, ATP6V1D, ATP6V1F, ATP8A1, ATXN7, AURKA, AURKAIP1, AURKB, AURKC, AZI2, B2M, B3GALNT1, B3GNT5, BABAM1, BAIAP2, BASP1, BATF, BATF3, BCAR1, BCAR3, BCKDK, BCL11A, BCL2A1, BCL3, BCL6, BCL9L, BCLAF3, BCOR, BDP1, BECN1, BICRAL, BIN1, BIRC5, BLOC1S1, BLOC1S2, BMAL2, BMF, BMP2, BMPR1A, BNC2, BNIP3, BNIP3L, BOD1L1, BOLA3, BORA, BRD10, BRD3, BRD3OS, BRI3, BRINP2, BRPF1, BST1, BST2, BTAF1, BTF3, BTG3, BTK, BTN3A3, BUB1, BUB1B, BUD31, BZW2, C11orf24, C12orf75, C12orf76, C17orf58, C1QA, C1QB, C1QBP, C1QC, C1QTNF4, C1RL, C1S, C1orf162, C1orf54, C1orf56, C21orf91, C2CD2L, C3AR1, C5AR2, CACNA2D3, CACNA2D4, CACNB4, CADM1, CALCOCO2, CALCR, CALHM2, CALHM6, CALM1, CALM3, CAMK1D, CAPG, CAPNS1, CAPZA1, CARD11, CARD14, CARF, CARHSP1, CASK, CASP2, CASP4, CASP5, CATSPER1, CBLL1, CBR1, CBX7, CC2D2B, CCDC142, CCDC180, CCDC25, CCDC28A, CCDC85A, CCDC88A, CCDC88B, CCL1, CCL20, CCL23, CCL5, CCM2L, CCNA2, CCNB1, CCNB2, CCND1, CCND3, CCNDBP1, CCNE1, CCNE2, CCNG1, CCNL2, CCR7, CCRL2, CCT3, CCT5, CCT7, CD101, CD109, CD14, CD151, CD163, CD1C, CD1D, CD209, CD274, CD276, CD300E, CD300LF, CD38, CD44, CD48, CD52, CD63, CD72, CD79B, CD80, CD82, CD93, CDC14A, CDC20, CDC25B, CDC25C, CDC42, CDC42EP3, CDC45, CDC6, CDCA3, CDCA5, CDCA7L, CDCA8, CDH23, CDH26, CDK1, CDK14, CDK2AP1, CDK5, CDKN3, CDNF, CDS1, CDYL, CEACAM21, CEACAM4, CECR2, CELA1, CENPA, CENPK, CENPM, CENPN, CENPP, CENPU, CENPW, CEP15, CEP19, CEP290, CEP55, CEP68, CEP95, CES1, CETN2, CETP, CFAP36, CFL1, CFL2, CGAS, CGREF1, CHCHD10, CHCHD7, CHD7, CHERP, CHI3L1, CHI3L2, CHMP5, CHN2, CHPF, CHST10, CHST14, CHST2, CIAO2A, CIB1, CIMAP1B, CINP, CIRBP, CISD1, CISH, CITED2, CITED4, CKB, CKM, CKS1B, CLASRP, CLDN7, CLEC12A, CLEC17A, CLEC19A, CLEC1A, CLEC2B, CLEC4D, CLEC4E, CLEC5A, CLEC6A, CLEC7A, CLIC1, CLIC4, CLK1, CLK2, CLK4, CLMN, CLPB, CLPP, CLSTN3, CNDP2, CNGA1, CNGB1, CNKSR2, CNN2, CNOT12, CNPPD1, CNPY3, CNPY4, CNTNAP2, COL18A1, COL8A2, COL9A2, COLEC12, COMMD9, COMTD1, COPE, COQ2, CORO1A, CORO1C, COTL1, COX14, COX4I1, COX5A, COX5B, COX6A1, COX6B1, COX6C, COX7A2, COX7B, COX7C, COX8A, COXFA4L3, CPEB3, CPED1, CPM, CPNE5, CPPED1, CPQ, CREB3L2, CREBL2, CREBZF, CRY2, CRYBB1, CRYBG1, CRYBG3, CRYL1, CSF1, CSF1R, CSF2RB, CSF3R, CSGALNACT1, CSRNP1, CSRP1, CST3, CSTA, CSTB, CTBP2, CTCF, CTNND1, CTSB, CTSC, CTSH, CTSL, CTSO, CTSS, CUEDC1, CUEDC2, CWC22, CX3CL1, CX3CR1, CXCL1, CXCL10, CXCL13, CXCL8, CXCR4, CYB561, CYB5B, CYB5R2, CYB5R4, CYC1, CYCS, CYP1B1, CYP2U1, CYP4V2, CYRIB, CYSLTR1, CYSTM1, CYTH4, DAAM1, DAB2, DAG1, DAGLB, DALRD3, DAPK1, DAPP1, DARS1, DARS2, DBI, DBNL, DCLK2, DCTN3, DCTPP1, DDIT4, DDR1, DDX17, DDX5, DECR1, DECR2, DEF8, DENND11, DENND2D, DENND4A, DEPDC1, DEPDC1B, DEPDC7, DEPTOR, DERL3, DESI1, DGCR2, DGKG, DGUOK, DHRS7, DHRS9, DHX58, DIAPH2, DIAPH3, DIDO1, DIO1, DIP2B, DIPK2A, DKK1, DKK2, DLC1, DLGAP5, DLL4, DMTF1, DMWD, DNAAF1, DNAH1, DNAH14, DNAJC10, DNAJC18, DNAJC2, DNASE1, DNM1, DOCK6, DPCD, DPH7, DPP3, DPP4, DPYD, DSE, DST, DTX3L, DTYMK, DUSP10, DUSP2, DUSP23, DUSP4, DUSP7, DYNC2I2, DYNLT1, DYNLT5, DYRK2, DYSF, E4F1, EBF4, EBI3, EBLN2, ECH1, ECHDC3, ECHS1, ECM1, EDEM2, EDNRB, EEPD1, EFHD2, EFNB1, EFNB2, EGFL7, EGFR, EGR1, EGR3, EHBP1, EHD1, EIF2AK2, EIF2AK3, EIF2S3, EIF3D, EIF3I, EIF3K, EIF4EBP1, EIF4EBP2, EIF5A, EIF5A2, EIPR1, ELAVL4, ELF2, ELK3, ELL2, ELOB, ELOC, EMID1, EML1, EML5, EMP3, ENC1, ENO1, ENO3, ENOSF1, ENPP4, ENTPD1, EPB41L1, EPC1, EPOR, EPS8L1, EPSTI1, ERC2, ERCC6L2, ERF, ERLIN1, ERMARD, ESCO2, ETAA1, ETF1, ETFA, ETFB, ETHE1, ETV1, EXD3, EXPH5, EXT1, EXTL2, EZH2, F13A1, F2R, F2RL1, FABP5, FADS1, FADS2, FAM110B, FAM131A, FAM13B, FAM162A, FAM20A, FAM241B, FAM3C, FAM78A, FAM89B, FANCD2, FANCI, FBLN2, FBXL14, FBXO11, FBXO17, FBXO34, FBXO46, FBXO6, FCER1G, FCER2, FCGR3A, FCGRT, FCHSD2, FCMR, FCRL6, FEN1, FER, FERMT3, FEZ1, FEZ2, FFAR2, FFAR3, FGD2, FGD4, FGFR1, FGGY, FGR, FHIP1B, FHIP2A, FHIP2B, FHOD1, FIBP, FIG4, FKBP5, FKRP, FLNA, FLNB, FLNC, FLOT2, FLT1, FLVCR2, FMN1, FOLR2, FOS, FOSB, FOSL2, FOXJ2, FOXO1, FOXP2, FOXRED1, FPR2, FPR3, FRMD4A, FRMD4B, FRRS1, FSCN1, FSTL1, FTCDNL1, FTH1, FTL, FUT8, FXYD5, FZD1, FZD9, G0S2, G6PC1, GAL3ST4, GALC, GALE, GALK1, GALM, GALNT1, GAPDH, GAPT, GARNL3, GAS6, GASK1A, GBP1, GBP2, GBP3, GBP5, GCA, GCH1, GCHFR, GCLM, GCNT2, GDE1, GDPD4, GET3, GGH, GGT7, GGTA1, GHITM, GIMAP8, GINS1, GINS2, GK, GLA, GLB1L2, GLCE, GLIPR2, GLIS3, GLO1, GLRX, GLRX3, GLUD1, GM2A, GMFG, GMPR, GMPR2, GNG10, GNGT2, GNPAT, GNPDA1, GNPTAB, GOLGA1, GOLGA8A, GON7, GP1BA, GP9, GPA33, GPATCH2, GPD1L, GPD2, GPI, GPM6B, GPR141, GPR157, GPR160, GPR183, GPR31, GPR35, GPR42, GPR65, GPR68, GPR82, GPR84, GPRASP1, GPRIN3, GPSM3, GPX3, GRB2, GRIN3A, GRK1, GRK3, GSAP, GSDMA, GSDME, GSS, GSTK1, GSTO1, GSTP1, GSTZ1, GTF3A, GTF3C6, GTSE1, GTSF1, GUCY1A1, GUK1, GYG1, H1-2, H2AC11, H2AC25, H2AC6, H2AJ, H2AZ1, H2AZ2, H2BC12, H2BC5, H3C10, H4C8, H4C9, HACD4, HADHA, HADHB, HAGHL, HAL, HAMP, HAUS1, HAUS4, HAVCR2, HBD, HBEGF, HCAR2, HCAR3, HCLS1, HCST, HDGF, HEATR3, HECTD2, HERC5, HERC6, HGSNAT, HHEX, HIF1A, HIGD2A, HINT1, HJURP, HK1, HK3, HLA-A, HLA-B, HLA-C, HLA-DMA, HLA-DMB, HLA-DPA1, HLA-DPB1, HLA-DQA1, HLA-DQA2, HLA-DRA, HLA-DRB1, HLA-DRB5, HLA-F, HLA-G, HMBS, HMGA1, HMGB3, HMGCL, HMGN2, HMGN4, HMMR, HNMT, HNRNPC, HNRNPDL, HPSE, HRC, HRH1, HS1BP3, HS3ST3A1, HS3ST3B1, HSD11B1, HSD17B4, HSD3B7, HSP90B1, HSPA5, HTATIP2, HTRA1, HVCN1, HYLS1, HYOU1, IAH1, IBSP, ICAM3, ID2, ID3, IDH1, IDH3G, IDO1, IDS, IDUA, IER2, IER3, IER5L, IFI27, IFI27L1, IFI27L2, IFI30, IFI35, IFI44, IFI44L, IFI6, IFIH1, IFIT1, IFIT3, IFIT5, IFITM1, IFITM2, IFITM3, IFNAR1, IFNGR1, IFNGR2, IFNLR1, IFT22, IFT57, IFT74, IGBP1, IGF1, IGF2BP1, IGF2R, IGSF10, IGSF21, IKBKB, IKBKE, IL13RA1, IL16, IL18, IL18BP, IL1R1, IL1R2, IL1RAP, IL1RN, IL21R, IL27RA, IL2RG, IL32, IL4I1, IL6, IL6R, IL6ST, IL7, IL7R, IMPA2, IMPDH1, IMPDH2, INKA1, INPP4B, INPP5A, INSYN2B, IPCEF1, IQANK1, IRAK2, IRAK3, IRF2BP1, IRF2BP2, IRF6, IRF7, IRS2, ISG15, ISOC2, ISYNA1, ITFG2, ITGA4, ITGA7, ITGAM, ITGB5, ITM2B, ITM2C, ITPKB, JADE1, JAG1, JAK3, JAM2, JAM3, JMJD1C, JMJD4, JOSD2, JPT1, JUN, JUND, KANK2, KANSL1, KARS1, KAT2A, KAT6A, KATNAL1, KBTBD11, KCNA5, KCNAB2, KCNC4, KCNG2, KCNJ2, KCNK10, KCNK6, KCNMA1, KCNMB1, KCNQ3, KCP, KCTD12, KCTD19, KCTD5, KCTD7, KDM6B, KDM7A, KIAA0232, KIAA0513, KIF20A, KIF21B, KIF2C, KIFC1, KIFC3, KLF1, KLF2, KLHL18, KLHL26, KLHL35, KMO, KMT2D, KMT2E, KNSTRN, KPNA2, KRABD2, KYNU, L3MBTL1, LACTB, LAMB3, LAMP1, LAMTOR2, LAP3, LATS1, LCOR, LDAH, LDHA, LDHB, LDLRAD3, LEMD3, LENG8, LGALS1, LGALS3, LGALS3BP, LGALS9, LGI2, LGMN, LGR4, LIF, LILRA1, LILRA2, LILRA4, LILRA5, LILRB1, LILRB2, LILRB3, LILRB5, LIMD2, LIMK2, LIMS1, LITAF, LMNA, LONRF3, LPAR1, LPAR5, LPCAT3, LPIN2, LRIG1, LRIG2, LRP1B, LRP3, LRP5, LRP6, LRRC4, LRRC61, LRRC8A, LRRC8C, LRRC8D, LSM3, LSM4, LTA4H, LTB4R, LTBP3, LTC4S, LUC7L, LUC7L3, LY6E, LY96, LYL1, LYN, LYNX1, LYPD5, LYPLA2, LYSMD1, LYST, LYVE1, LYZ, LZTS2, MACROH2A1, MAD2L1, MAD2L2, MAF, MAFB, MAG, MAGEH1, MAMDC2, MAML3, MAN1A1, MANSC1, MAOA, MAP1LC3A, MAP2K6, MAP3K5, MAP3K8, MAP4K3, MAP7, MAPK10, MAPK13, MAPKAP1, MAPKAPK3, MARCHF2, MARCO, MASTL, MATK, MATR3, MB21D2, MBTPS1, MCC, MCEMP1, MCOLN2, MCPH1, MCRIP1, MCRIP2, MCTP1, MCU, MCUB, MDH1, MDH2, MDK, MDM4, MED12L, MED13, MED26, MEF2A, MEF2C, MEGF6, MEGF9, MEI1, MEIS1, MELK, MEPE, MERTK, MEST, METRNL, MEX3C, MFNG, MFSD1, MGAT5, MGST3, MICB, MICU1, MIDEAS, MIGA2, MISP3, MKNK1, MLC1, MLLT10, MLST8, MMP1, MMP13, MMP19, MMP2, MMP7, MMP9, MMRN1, MMRN2, MNDA, MOB3C, MOCS2, MORN2, MOSPD3, MPEG1, MPHOSPH10, MPHOSPH8, MPP1, MPRIP, MPV17, MR1, MRC1, MRI1, MRPL13, MRPL24, MRPL27, MRPL28, MRPL37, MRPL40, MRPL51, MRPS16, MRPS18B, MRPS21, MRPS25, MRPS34, MRPS6, MS4A4A, MS4A6A, MS4A7, MSI2, MSL2, MSR1, MSRB2, MT-CO1, MT-CO2, MT1E, MT1F, MT1G, MT1H, MT1X, MT2A, MTCH2, MTFP1, MTFR2, MTHFD2, MTHFS, MTMR14, MTNAP1, MTX1, MUC22, MVP, MX1, MX2, MXD1, MYADM, MYBL2, MYBPH, MYC, MYCBP2, MYD88, MYL6, MYL6B, MYLIP, MYLK, MYO15B, MYO1G, MYOZ1, MZT2A, MZT2B, N4BP2L2, NAA16, NAA38, NAA40, NACA, NADK, NAGK, NAGS, NAMPT, NANS, NARF, NAV1, NBDY, NBEA, NBL1, NBPF1, NCAPG, NCAPH, NCEH1, NCK1, NCKAP1, NCKAP5, NCOA2, NCOA4, NCOA5, NDC80, NDN, NDRG1, NDST1, NDUFA12, NDUFA2, NDUFA6, NDUFA8, NDUFA9, NDUFAB1, NDUFB1, NDUFB10, NDUFB2, NDUFB3, NDUFB4, NDUFB5, NDUFB7, NDUFB8, NDUFB9, NDUFS1, NDUFS2, NDUFS4, NDUFS5, NDUFS6, NEDD8, NEK2, NEU3, NEURL3, NF1, NFE2L3, NFIL3, NFKB2, NFKBIZ, NHLRC2, NHP2, NHSL1, NIBAN2, NICOL1, NIPAL2, NIPSNAP3B, NIT2, NKG7, NKTR, NLGN4Y, NLN, NLRP1, NLRP3, NME1, NME2, NME7, NMI, NOD2, NOP10, NPAT, NPC2, NPL, NPM1, NPM3, NPTXR, NQO1, NR1D2, NR1H3, NRIP1, NRIP2, NRIP3, NRROS, NSMAF, NSMCE1, NT5C3B, NT5DC2, NTAN1, NUDT8, NUF2, NUTF2, NXF1, NXT2, OAS1, OAS2, OAS3, OASL, OAT, OAZ1, OCIAD2, OIP5, OLFML3, OPTN, OR13A1, OR2B11, OR7C1, ORAI2, ORAI3, ORC6, OSBPL6, OSM, OTOA, OTOF, OTUD1, OTULINL, OXER1, OXR1, P2RX5, P2RY1, P2RY12, P2RY13, P3H2, P3H3, P4HA2, PADI2, PAFAH1B3, PAICS, PAM, PAN3, PANK1, PAPSS1, PAPSS2, PAQR3, PAQR5, PARK7, PARP12, PARP9, PARPBP, PATZ1, PCBD1, PCBP3, PCCB, PCDH12, PCDH18, PCDHGA10, PCDHGB6, PCF11, PCGF3, PCGF5, PCK2, PCLAF, PCYOX1, PDCD5, PDCL3, PDE3A, PDE4B, PDE6D, PDE7A, PDE7B, PDGFB, PDGFC, PDGFRL, PDK3, PDK4, PDLIM2, PDLIM4, PDLIM7, PDSS1, PDXK, PDZD11, PEBP4, PECAM1, PER2, PER3, PFKFB4, PFKL, PFKP, PFN1, PGAM1, PGAP3, PGBD2, PGCKA1, PGD, PGK1, PGM1, PGPEP1, PGRMC2, PHACTR1, PHF11, PHF14, PHF19, PHF20, PHGDH, PHLDA1, PHPT1, PIBF1, PIK3AP1, PIK3C2B, PILRA, PIM1, PIM3, PIMREG, PIP5K1B, PIPOX, PIR, PKD1, PKD2L1, PKIB, PKM, PLA2G4C, PLAAT4, PLAC8, PLAT, PLAUR, PLBD1, PLCL2, PLD3, PLD4, PLEK, PLEK2, PLEKHA1, PLEKHB1, PLEKHB2, PLEKHG3, PLEKHG4, PLEKHG5, PLEKHH3, PLIN2, PLIN3, PLK1, PLOD2, PLP2, PLPP3, PLSCR1, PLVAP, PLXDC1, PLXNA2, PLXNC1, PM20D1, PM20D2, PMEPA1, PMFBP1, PMPCB, PMVK, PNISR, PNKD, PNMA2, POC1A, POFUT2, POGLUT3, POGZ, POLDIP2, POLE, POLE4, POLM, POLR2I, POLR2L, POLR3E, POM121C, POMK, POMP, PPA1, PPARG, PPDPF, PPIA, PPIF, PPM1M, PPM1N, PPP1CA, PPP1R10, PPP1R14B, PPP1R15B, PPP1R26, PPP1R3B, PPP1R7, PPP3CA, PPP4R3A, PPRC1, PRDM11, PRDX1, PRDX3, PRELID1, PREPL, PRKCA, PRKCH, PRMT2IP, PRNP, PROX2, PRPF38B, PRPS1, PRPS2, PRR13, PRRG4, PSAT1, PSMA3, PSMA5, PSMA6, PSMA7, PSMB10, PSMB2, PSMB3, PSMB6, PSMB7, PSMB8, PSMB9, PSMC2, PSMC3, PSMC4, PSMD14, PSMD2, PSMD8, PSME1, PSME2, PSTPIP1, PSTPIP2, PTCRA, PTGER2, PTGER4, PTGES3L, PTGIR, PTGR1, PTGS1, PTK7, PTP4A2, PTPN1, PTPN13, PTPN14, PTPN2, PTPN22, PTPN7, PTPRK, PTPRO, PTRHD1, PTTG1, PUDP, PURA, PWWP2A, PYGL, QSER1, QTGAL, QTMAN, RAB13, RAB27A, RAB33A, RAB34, RAB42, RAB8A, RABGAP1L, RAC2, RACGAP1, RACK1, RAD18, RAD51, RAD51AP1, RAI1, RAMP2, RAN, RAP1GAP2, RAP1GDS1, RAP2B, RAPGEF6, RARRES1, RASA3, RASGEF1B, RASGEF1C, RASGRP3, RASSF4, RBAK, RBBP6, RBM12B, RBM19, RBM26, RBM39, RBM4, RBM6, RBMS3, RBPJ, RBX1, RCBTB1, RCN3, RCOR3, RECK, REEP1, REEP4, RELB, RELL1, RETN, REV1, RGL2, RGMA, RGS16, RHEB, RHNO1, RHOA, RHOB, RHOC, RHOU, RIN2, RIPOR2, RMDN1, RMI2, RNASE1, RNASE2, RNASE3, RNF122, RNF144B, RNF149, RNF175, RNF181, RNF41, RNF6, RNF8, RNLS, RNPEP, ROBO1, ROMO1, RPA3, RPA4, RPE, RPH3AL, RPL10, RPL10A, RPL12, RPL14, RPL18A, RPL22L1, RPL26, RPL27A, RPL28, RPL29, RPL32, RPL35, RPL36, RPL37A, RPL38, RPL39, RPL39L, RPL41, RPL8, RPLP0, RPN2, RPS11, RPS12, RPS13, RPS15, RPS16, RPS18, RPS19, RPS2, RPS20, RPS21, RPS27L, RPS3, RPS4Y1, RPS5, RPS6KA5, RPS6KB2, RPS6KL1, RPS7, RPS8, RPS9, RPSA, RPTOR, RRAGD, RRAS, RRM1, RRM2, RSAD2, RSBN1L, RSRC2, RSU1, RTKN, RTN1, RTN4RL1, RTP4, RTRAF, RUBCNL, RWDD2B, RXFP1, RYBP, RYR1, S100A10, S100A11, S100A12, S100A4, S100A6, S100A8, S100A9, S100B, SAA1, SALL1, SAMD1, SAMHD1, SAPCD2, SAT1, SATB1, SCAF8, SCAMP4, SCARF1, SCML4, SCN9A, SCPEP1, SDC2, SDC4, SDCBP, SDHB, SDHC, SDK1, SDS, SDSL, SEC14L2, SEC22B, SEC61G, SECISBP2, SECISBP2L, SEL1L, SELENOP, SELENOW, SELPLG, SEMA4A, SEMA4C, SEMA4D, SEMA4F, SEMA6A, SEMA7A, SENP6, SEPTIN11, SERF2, SERINC2, SERPINA1, SERPINB1, SERPINB8, SERPING1, SERPINH1, SERTM2, SETBP1, SETD1B, SETX, SFMBT2, SFXN1, SFXN3, SFXN4, SGCB, SGMS1, SGO1, SGPL1, SGSM1, SGTB, SH2B2, SH2B3, SH2D2A, SH3BGRL, SH3BGRL3, SH3BP5L, SH3PXD2B, SHCBP1, SHE, SHF, SHISA5, SHISAL2A, SHMT2, SHPRH, SHROOM1, SIDT1, SIGLEC1, SIGLEC11, SIGLEC12, SIGLEC7, SIGLEC9, SIPA1L2, SIRPB1, SIRT1, SIT1, SKA1, SKA2, SKA3, SLAMF6, SLAMF7, SLAMF8, SLC11A1, SLC11A2, SLC12A5, SLC12A8, SLC15A2, SLC15A4, SLC16A1, SLC16A10, SLC16A6, SLC22A23, SLC22A31, SLC22A4, SLC22A5, SLC25A15, SLC25A19, SLC25A24, SLC25A5, SLC25A51, SLC25A53, SLC26A1, SLC26A11, SLC27A3, SLC27A5, SLC29A3, SLC2A1, SLC2A10, SLC2A13, SLC2A5, SLC2A6, SLC2A9, SLC31A1, SLC35F2, SLC36A1, SLC37A3, SLC38A12, SLC39A10, SLC40A1, SLC41A1, SLC43A2, SLC60A2, SLC68A1, SLC6A12, SLC7A1, SLC7A8, SLC9B2, SLCO2B1, SLCO4A1, SLIRP, SLPI, SMAD6, SMAD7, SMAP2, SMARCD3, SMC5, SMCO4, SMG8, SMIM10, SMIM3, SMIM35, SMO, SMPDL3A, SMS, SNAI1, SNAI3, SNCG, SNRK, SNRNP25, SNRPC, SNRPD2, SNRPF, SNX10, SNX11, SNX18, SNX20, SNX22, SNX24, SNX29, SNX7, SNX8, SOCS2, SOCS3, SOCS5, SOD1, SOD2, SORCS1, SORD, SOX4, SP4, SPATA13, SPATA6, SPC24, SPC25, SPECC1, SPEN, SPG21, SPG7, SPNS2, SPNS3, SPP1, SPPL2A, SPPL3, SPRED2, SPRING1, SPRY1, SPRY2, SPRYD4, SPSB1, SPTBN1, SPTLC3, SQOR, SQSTM1, SRA1, SRC, SREBF2, SRGAP1, SRGAP2, SRGAP2C, SRGN, SRI, SRM, SRP14, SRPX2, SSBP2, SSU72, ST6GALNAC3, STAM, STAT1, STAT2, STAT4, STC2, STEAP1B, STEAP3, STIL, STIMATE, STING1, STK16, STN1, STOM, STON2, STRADB, STRN3, STX11, STX3, STXBP2, STXBP6, STYXL1, SUCLG1, SUCLG2, SUCNR1, SULT1C4, SUMO3, SUN1, SUOX, SUSD6, SYCE3, SYNDIG1, SYT17, SYT4, SYT6, SYTL3, SYVN1, SZRD1, TACC3, TACR2, TAF1, TAF15, TAF3, TAF9, TAGAP, TAGLN2, TAL1, TALDO1, TANC1, TAP1, TATDN2, TBC1D8, TBC1D9, TBCA, TBL1X, TCERG1, TCF19, TCF7L2, TCN1, TCTA, TDO2, TDRKH, TENT4B, TEPSIN, TESC, TET1, TFDP1, TFPT, TFR2, TFRC, TGFB1, TGFBR3, TGIF1, TGIF2, TGM2, THBD, THEM6, THEMIS2, THOC7, THRA, TIAM1, TIFAB, TIGD1, TIMD4, TIMM13, TIMM50, TIMP1, TK1, TKT, TLR2, TLR4, TLR6, TLR8, TM6SF1, TMBIM1, TMCO6, TMED3, TMEM106C, TMEM107, TMEM119, TMEM14A, TMEM163, TMEM176A, TMEM176B, TMEM183A, TMEM201, TMEM209, TMEM219, TMEM221, TMEM229B, TMEM236, TMEM238, TMEM248, TMEM255A, TMEM255B, TMEM259, TMEM39A, TMEM39B, TMEM41A, TMEM63B, TMEM70, TMEM71, TMEM94, TMIGD2, TMIGD3, TMSB10, TMSB4X, TMT1B, TMTC4, TNC, TNFAIP2, TNFAIP3, TNFAIP6, TNFAIP8, TNFRSF10D, TNFRSF11B, TNFRSF12A, TNFRSF13C, TNFRSF18, TNFRSF21, TNFRSF8, TNFSF11, TNFSF13, TNFSF13B, TNFSF18, TNFSF8, TNFSF9, TNIK, TNIP3, TNRC18, TNRC6C, TNS1, TOGARAM1, TOM1, TOP1MT, TOPORS, TOR1B, TOX, TP53I11, TP53I3, TP53INP1, TP53INP2, TPD52, TPD52L2, TPGS2, TPI1, TPK1, TPM1, TPM3, TPM4, TPMT, TPX2, TRADD, TRAF2, TRAF3, TRAF7, TRAIP, TRAK1, TRAP1, TRAPPC1, TRAPPC14, TRAPPC6A, TREM1, TRERF1, TRIB3, TRIM14, TRIM22, TRIM25, TRIM59, TRIM69, TRIO, TRIP13, TRO, TROAP, TSC22D1, TSC22D2, TSPAN10, TSPAN13, TSPAN33, TSPAN5, TSPAN6, TSPO, TSPYL1, TSTD1, TTC14, TTC28, TTK, TTYH2, TUBA1A, TUBA1B, TUBA1C, TUBB, TUBB4B, TUBB6, TUFT1, TUG1, TUT4, TXN, TXN2, TXNDC17, TXNIP, TYMP, TYMS, UAP1L1, UBASH3B, UBE2A, UBE2C, UBE2D4, UBE2L6, UBL5, UBXN2B, UCHL1, UCHL3, UCP2, UFC1, UGCG, ULBP2, UNC45B, UNC5C, UPF3B, UQCC2, UQCC5, UQCR10, UQCR11, UQCRB, UQCRC1, UQCRC2, UQCRFS1, UQCRH, UQCRQ, URGCP, UROD, UROS, USB1, USP18, USP42, USP46, USP53, USPL1, UXS1, UXT, VAMP2, VAMP5, VAMP8, VANGL1, VASP, VAT1, VCAM1, VCAN, VCX, VDAC3, VDR, VEGFA, VEZF1, VIM, VIPR1, VMP1, VNN1, VNN2, VOPP1, VPS13B, VPS29, VRK2, VSIG10L, VSIG4, VSIR, VSTM4, VTI1B, VWA1, VWA5A, WARS1, WASHC3, WASL, WDR1, WDR33, WDR54, WDR6, WLS, WNT5A, WNT5B, WSB2, WWP1, XBP1, XIRP1, XRCC4, XRN2, YBX1, YBX3, YJU2B, YTHDC1, ZBED5, ZBTB10, ZBTB18, ZBTB2, ZBTB20, ZBTB24, ZBTB39, ZC3H12A, ZC3H12D, ZCCHC3, ZCRB1, ZDHHC12, ZDHHC16, ZDHHC17, ZDHHC18, ZDHHC19, ZFC3H1, ZFHX3, ZFP36L2, ZFP62, ZFP82, ZFTA, ZFYVE9, ZG16B, ZMYND11, ZMYND12, ZNF100, ZNF112, ZNF12, ZNF136, ZNF14, ZNF141, ZNF148, ZNF17, ZNF184, ZNF212, ZNF217, ZNF225, ZNF250, ZNF251, ZNF26, ZNF263, ZNF276, ZNF277, ZNF281, ZNF30, ZNF324, ZNF333, ZNF33B, ZNF34, ZNF35, ZNF354B, ZNF366, ZNF383, ZNF385B, ZNF395, ZNF398, ZNF407, ZNF41, ZNF420, ZNF431, ZNF432, ZNF441, ZNF443, ZNF445, ZNF473, ZNF484, ZNF500, ZNF507, ZNF513, ZNF526, ZNF527, ZNF543, ZNF549, ZNF557, ZNF559, ZNF567, ZNF571, ZNF574, ZNF577, ZNF581, ZNF583, ZNF584, ZNF585A, ZNF586, ZNF594, ZNF595, ZNF597, ZNF606, ZNF608, ZNF614, ZNF615, ZNF618, ZNF623, ZNF624, ZNF644, ZNF649, ZNF652, ZNF66, ZNF689, ZNF696, ZNF7, ZNF701, ZNF708, ZNF711, ZNF713, ZNF74, ZNF764, ZNF775, ZNF785, ZNF786, ZNF799, ZNF800, ZNF805, ZNF827, ZNF830, ZNF84, ZNF879, ZNF91, ZNF92, ZNG1B, ZNHIT1, ZRANB1, ZSCAN12, ZSCAN32, ZWINT, ZYX
Column: gi-22061-Supplementary-Table-1.xlsx-GSE133432_2_human_M1-Unnamed_1

Paper: PMC10085744 (part 2 of 2)
